Paper: PMC6826327
Source: Rummagene, which extracts columns of genes from supplementary tables. Genes are given as human symbols even where the study used another organism, and not in the table's order.

Column: or-42-06-2537.nxml--Gene_name
Caption: enriched in cocultured adipocytes. A total of 25 DEGs were involved in this process (**Table III**)  DEGs involved in the fat differentiation pathway in coculture adipocytesRNASELENPP1MMP11VSTM2AARL4AERO1LKLF5CEBPDADGRF5ZBTB7CCCDC85BSCD1ADIGNOCTKLF4TRPV4TMEM120AMEDAGLEPCREB5CLIP3AAMDCRETNADRB3ANGPTL8
Genes (10): ANPEP CIDEA FABP4 FASN IRS1 LIPE MMP11 MMP9 PNPLA2 SERPINE1

Column: or-42-06-2537.nxml--Gene_ID
Genes (25): AAMDC ADGRF5 ADIG ADRB3 ANGPTL8 ARL4A CCDC85B CEBPD CLIP3 CREB5 ENPP1 ERO1A KLF4 KLF5 LEP MEDAG MMP11 NOCT RETN RNASEL SCD TMEM120A TRPV4 VSTM2A ZBTB7C
